Paper: PMC9037893
Gene lists read by software from the paper's tables and supplementary files (Rummagene). Names were converted to human gene symbols, whatever the organism studied; row order is not kept.

Column: ijgm-15-4285.nxml--Name
Caption: networks among drug targets, TCMs and ingredients grouped by each TCM prescription. For YDBFZ, 1**2**  The Top 10 COVID-19-Related Target Genes Associated with FPQXZADRB2ACHEJUNPLAUICAM1IL6IL1BALOX5MMP3CAV1
Genes (10): ACHE, ADRB2, ALOX5, CAV1, ICAM1, IL1B, IL6, JUN, MMP3, PLAU
